Paper: PMC10043590
Source: Rummagene, which extracts columns of genes from supplementary tables. Genes are given as human symbols even where the study used another organism, and not in the table's order.

Column: ct9-14-e00521.nxml--Gene_name
Caption: EDS, we focused our analysis on core EDS genes previously associated with EDS: COL1A1, COL1A**2**  The results of an enrichment analysis focused on the frequency of EDS gene variants comparing idiopathic gastroparesis patients with diabetic gastroparesis patientsADAMTS2COL1A1COL1A2COL3A1COL5A1COL5A2COL5A3FKBP14PLOD1TNXB
Genes (10): COL5A2 FKBP14 COL5A3 COL3A1 COL1A2 COL5A1 COL1A1 PLOD1 ADAMTS2 TNXB
